Paper: PMC8361649
Gene lists read by software from the paper's tables and supplementary files (Rummagene). Names were converted to human gene symbols, whatever the organism studied; row order is not kept.

Column: 12957_2021_Article_2360.nxml--Variables
Caption: The selected hub was checked by TCGA database. Among them, **1**  Univariate and multivariate analyses of the correlation of CXCL8, DDX60, IFI44L, RSAD2, and RTP4 expression with overall survival (OS) among OC patientsHRAge (< 60 vs. > 60)Stage (stages I and II vs. stages III and IV)Grade (G1 and G2 vs. G3 and G4)CXCL8DDX60IFI44LRSAD2RTP4
Genes (6): DDX60, CXCL8, IFI44L, RSAD2, RTP4, HR
